Paper: PMC8584275
Gene lists read by software from the paper's tables and supplementary files (Rummagene). Names were converted to human gene symbols, whatever the organism studied; row order is not kept.

Column: ijms-22-11708.nxml--Abbreviation
Caption: and epithelial stem-cell functions [50,52]. Common selenoproteins associated with intestinal diseases are shown in **Table 2**  Function of selenoproteins associated with intestinal diseasesGPX1GPX2CPX3TXNRD1SELENOHSELENOPSep15
Genes (5): SELENOP GPX2 GPX1 SELENOH TXNRD1
